Paper: PMC4605876
Source: Rummagene, which extracts columns of genes from supplementary tables. Genes are given as human symbols even where the study used another organism, and not in the table's order.

Column: v1.xml-Table_2-Gene_Symbol
Genes (19): ACTR3C, CD109, CSH2, CYP3A7, GBP2, KRTAP10-2, MT1B, MT1F, MT1G, MT1H, MT1HL1, MT1M, MT1X, NT5E, SAA4, SPINK1, TMEM61, TRA2A, ZNF224

Column: v1.xml-Table_3-Gene_Symbol
Genes (23): ABTB3, ADH4, ANKRD1, CAB39L, CCN2, CREBRF, CYP3A7, DNAJB9, EGR1, FBLN5, H3C2, ID1, MGAM, MIXL1, NPNT, PTCHD4, RRM2, SLC16A6, SLC2A3, SNRPN, TCIM, TGM2, ZBTB38
